Paper: PMC12363556
Gene lists read by software from the paper's tables and supplementary files (Rummagene). Names were converted to human gene symbols, whatever the organism studied; row order is not kept.

Column: ott-18-899.nxml-Table_1-Gene
Genes (15): CASP8 CTNNB1 ELK1 KIT RB1 BCL2L1 FOXP3 CSF2 CXCL8 VEGFA CCL20 ZHX2 CCL18 BAX KRAS

Column: ott-18-899.nxml-Table_2-Gene
Genes (12): E2F1 S100A4 MIF CXCR1 CCND1 MGMT HRAS CCL21 BCR RUNX3 CDKN2B ATM
